Gene lists read by software from the paper's tables and supplementary files (Rummagene). Names were converted to human gene symbols, whatever the organism studied; row order is not kept.

Genes (6): GRIN2D DLG3 GRIN2C GRIN2A GRIN2B GRIN1
Column: JNC-169-0.nxml-TABLE_1-Target

Paper: PMC11931474
